Paper: PMC2131746
Source: Rummagene, which extracts columns of genes from supplementary tables. Genes are given as human symbols even where the study used another organism, and not in the table's order.

Column: 1472-6750-7-64.nxml--Gene_symbol
Caption: 0 (no expression) to 4 (very strong). Here, we discovered that 65% of expressions (**2**)  Proteins not expressing in E. coli in vitro or in wheat germ or in both systems. Molecular weight was calculated by translation of the DNA sequence. Localization information was taken from the Uniprot database. Domain information was retrieved from the Pfam database: cc: coiled coil, tms: transmembrane segment, sp signal peptide. Empty fields correspond to no assignment in the databaseKIF22PNPLA8KIAA1287ELAC2TTLL5SLC40A1YIF1ADAPPAK4GPSM2OS-9SUPT7LEIF2S2ARIH2PSMD12RPL23AHMOX2MLSTD1RACGAP1TLR1FLJ20203HSPC049
Genes (21): ARIH2, DAP, EIF2S2, ELAC2, FAR2, GPSM2, HMOX2, INTS2, KIF22, OS9, PAK4, PNPLA8, PSMD12, RACGAP1, RPL23A, SLC40A1, SUPT7L, TLR1, TTLL5, WDR91, YIF1A
